Paper: PMC5075911
Gene lists read by software from the paper's tables and supplementary files (Rummagene). Names were converted to human gene symbols, whatever the organism studied; row order is not kept.

Column: srep36022.nxml--Depleted_protein
Caption: While being partly interconnected, each repair pathway responds to specific types of DNA lesions (**Table 1**)  Summary of the DNA repair proteins down-regulated in HCT116 cellsPALB2XRCC4XPAXRCC1ATRFANCC
Genes (6): ATR, XPA, XRCC4, FANCC, XRCC1, PALB2
